Paper: PMC12785989
Source: Rummagene, which extracts columns of genes from supplementary tables. Genes are given as human symbols even where the study used another organism, and not in the table's order.

Column: ijms-27-00221.nxml-Table_3-Gene
Genes (5): MYBPC3, MYH7, MYL3, PTPN11, TNNI3
